Gene lists read by software from the paper's tables and supplementary files (Rummagene). Names were converted to human gene symbols, whatever the organism studied; row order is not kept.

Genes (21): ADRA1D AVP CDC25B CENPB CSNK2A1 FKBP1A GFRA4 IDH3B ITPA NSFL1C PROKR2 PSMF1 PTPRA RASSF2 SIRPA SLC23A2 SNPH SNRPB STK35 TGM3 UBOX5
Column: 12311_2008_Article_85.nxml--Gene
Caption: protein interaction data available from the ataxia network and the Prioritizer program was used [**1**]  Overview of sequenced prioritized candidate genes within SCA23 intervalSNPHGPR73L1NSFL1CGFRA4RASSF2FKBP1AADRA1DTGM3AVPSLC23A2PTPNS1CENPBPSMF1PTPRAUBOX5CSNK2A1ITPACDC25BSTK35SNRPBIDH3B

Paper: PMC2694919
